Gene lists read by software from the paper's tables and supplementary files (Rummagene). Names were converted to human gene symbols, whatever the organism studied; row order is not kept.

Genes (53): DDX4 G3BP1 NPM1 SAMD4A AKAP8 RNF8 TJP3 HTT CCNT1 DAZAP1 PTPN11 CIRBP RBM14 HNRNPH1 TIA1 NUP98 PRC1 CBX2 C9orf72 PRKAR1A EWSR1 NFE2L2 BASP1 PSPC1 GKAP1 PLK4 LGALS3 GATA3 MAPT MED1 U2AF2 PRNP YTHDF3 DVL2 CSTF2T YAP1 LEMD2 HOMER3 NUP153 GTF2H1 BRD4 CBX5 HNRNPDL TAF15 TARDBP ANXA11 ESR1 RUNX2 TJP2 TJP1 TP53BP1 HNRNPA3 RBFOX1
Column: 13059_2023_3128_MOESM2_ESM.xlsx-self-assembling_train_set-Unnamed_1

Genes (70): POLR2C PABPC1 UBAP2L FYN NPHS1 SOS1 NCK1 PCNT ERC1 POU5F1 KEAP1 USH1C NUFIP2 ANKS4B UBE3A SASS6 AZI2 SRSF1 DAXX SF3B1 PTPN23 WASL SPOP LCP2 BLNK NR3C1 TERF1 DYRK3 PUM1 SFPQ FBL RAD23B RPL23A PPFIA1 TRA2B SURF6 CDCA8 ZNF207 P4HB VCP MX1 NBR1 HNRNPA1 SRSF2 UBE2I MYO7B AGO2 SYNGAP1 TNIP2 LAT TNRC6B G3BP2 FTL CAPRIN1 PHLDB2 EFHD2 RNF2 RPL5 USH1G MYO7A HSPB3 DLG4 INCENP GRAP2 TBKBP1 TRIM28 MED16 FKBP15 MATR3 GNL2
Column: 13059_2023_3128_MOESM2_ESM.xlsx-partner-dependent_train_set-Unnamed_1

Genes (26): APC CTNNB1 DNAJB1 TOPBP1 EN2 NCOA3 KMT2D UBQLN4 SNRNP70 SOX2 RARA TFEB NANOG HTR1A HNRNPH1 DAZAP1 CRYGD HNRNPA1 SMAD3 GATA2 DYRK1A NCK1 STAT3 FBL DNAJA1 HNRNPD
Column: 13059_2023_3128_MOESM2_ESM.xlsx-self-assembling_test_set-Unnamed_1

Genes (51): MOAP1 XPO1 EIF4G1 RAB11A DVL2 EIF3B CREBBP HSPA5 PSMB2 DDX5 DHX9 PML PIAS2 UBC TP53 RAD9A TNPO1 KRAS ATXN2 CSNK2A1 ELAVL1 ZFP36L1 TBK1 ITSN1 CUL3 CAV1 AXIN1 CEP63 TREX1 ATR GRAP2 ANKRD52 PLRG1 NELFE GLE1 PPFIA2 NUCLEOLIN KPNA2 NELFA PRMT1 IPO5 SNCA SIM1 BRAF STIL PABPC1 DACT1 APP HSPB1 FBN1 CEP152
Column: 13059_2023_3128_MOESM2_ESM.xlsx-partner-dependent_test_set-Unnamed_1

Genes (1563): GDF6 MAD2L1BP TMIGD2 DYM KCNB2 SMTNL2 PDE7B COX11 C22orf15 TFB2M GPATCH1 ECT2 ZC2HC1C HMGCS1 GFPT2 LTF TP63 SPMAP2 BAP1 ZPBP FUZ COMTD1 SEC24D CD180 RBM44 TMEM260 SLX1A PRRT3 C7orf57 CEP120 NFKBIL1 FGD5 PSPN ZMPSTE24 FBXO48 MGA RAB26 SECTM1 ZNF350 EVI2A UTRN RNASE1 EMB KLHL30 GPS2 MAL CCDC87 TMCO2 DYTN TIMP4 BMPER SP2 DMXL1 MRPS35 C22orf39 P4HA3 BPIFB2 TOM1 HSPA13 MRPS34 IGDCC4 ARL2BP SLAMF7 MAST4 UROS ARHGAP5 ADCYAP1 OSBPL9 PLCG2 SFXN4 BARX2 RCCD1 TAL1 ATP4B SOX11 SAP30BP FGF7 PPAT ESPNL F2 UGDH REST TMEM192 ADAM9 DENND1C IGFALS AIFM2 AGBL1 PENK NGEF PATL2 TLK1 WDR31 CYYR1 GRM1 ACCSL GULP1 HDAC5 OLIG1 MZB1 RNFT2 SIK3 GPR68 LONP2 FANCF SPACA1 MORC1 TPRX1 GSTM1 TLE4 TBC1D5 CCDC181 IL20RA METTL24 SVEP1 PNLDC1 NLRC4 OLFML2B RTF1 ADM DENND3 NTF3 SLC1A1 ZHX2 ERMAP NFKBIE MTG1 RNGTT AMY2A FAM222B ACBD3 AOC3 IMPDH2 TNFSF8 MMP17 KIF21B ANKRD16 SLC16A5 FAM78A DUOX1 CUL1 ODAD1 IL23A AMHR2 BUB1 CCDC134 LOXL2 SCP2D1 CTSZ LDLRAD1 ARNT PIF1 ZFP37 MIA3 CTSO TRPA1 FBXL8 RAB24 ALG12 LRP5 AGMAT SPMIP2 POU1F1 AANAT ELOVL4 TAMM41 IFNGR2 FBXO42 RTKN PODXL RNF183 PSMD8 SLC18A1 CREG1 CLEC12A ANKRD62 PLXND1 GNPTAB ARHGEF15 ZNF18 WDR81 RCSD1 ZNF597 SLAMF6 KBTBD2 SOHLH2 UBASH3B KCNJ13 PREB NUTM1 PANX2 PPIL6 IL19 EBF4 PIH1D2 TSPAN1 ITGAX OPRM1 KRTCAP3 MFSD8 PLA2G4B XIRP2 PNPLA5 PRDM15 ARHGEF25 TBX6 IL2RB LRAT RAI14 CNTF COLEC12 UBOX5 VSIG2 MED24 GINM1 RNASE13 SYBU SLC25A44 POGLUT1 DLC1 DCUN1D1 ADCY5 ANKRD55 TREM2 NMNAT2 NME9 DHFR RANBP10 IMPACT PKN2 CCDC73 ENOPH1 SLC25A28 PCYT2 GPR152 FIBIN IRF8 TREML2 C1orf52 ORC4 HM13 NR1I3 MLXIPL COX18 FEZ2 PARP15 PHYHIPL D2HGDH RNF112 SLC35F6 DTD2 APLP1 STPG2 FNDC9 C1orf167 ITPK1 SLC38A7 C2orf80 CDKN2C TMEM43 TMBIM6 ENTPD8 TSPAN9 LIAS SCEL AQP12B MGAT5B SLC35D1 DDIT3 PRUNE2 COBL SULT1C3 ZKSCAN4 ATG2B CCNB1IP1 PITPNM2 ODAD3 FDXACB1 ADNP2 BAD PBRM1 LRP1B TBC1D15 ITIH1 CAV2 FN3KRP NIPSNAP3B LTB4R2 COG2 ZNF394 MAN2C1 SEMA4B IL3 GALE GPR84 TRABD FNTB PEBP4 GAS2L3 INPP4B ADI1 TADA2A POLR3H SETD3 FHIT UPK3B HS3ST4 ZNF628 NDUFS4 SLC26A11 RASL12 DOK7 ABHD12 SNIP1 EBPL CD7 ADM2 TP53I11 CRP MMS22L WDR25 TRMT61A KLHDC7A ANGPTL5 NT5C1A DENND4C BDKRB1 CCR2 ADM5 SPARCL1 MLYCD CRH ANKRD2 PRDM4 TAF6L RNF122 TMEM135 TTLL2 ASB7 MFSD2B CLHC1 GAL3ST1 PLXDC2 HNF1B GDF3 GPR17 TTC19 TIGIT TMEM205 GALNT10 APOM DPEP3 PLA2G2A EPN1 SCARB2 LZTFL1 FAXDC2 ADA ASTL SLC50A1 ALG3 PI16 SEMA4D DYRK1B CIMIP2A HTR3E CCDC112 ASB8 TSHZ2 BMP6 MED9 NDUFA13 NACAD TTC23L CDCA3 LDB3 NKX2-1 MEI1 SEC63 HEPACAM ALPK2 DCLRE1B ABCB11 RNF186 SPRTN SYT16 DUOXA1 ECHDC1 CD5 EDAR PTH1R SRGN CDH16 SLC26A8 MICB GATM ABRA TAS1R2 DCDC2 MRPL27 PBX3 SLAMF8 RHBDL2 OSM UPK1A CADM3 BCL9L AQP10 OR4K15 HEXIM1 MOCS3 TPX2 SNRNP35 HLA-DOB ZBTB12 KCNK18 MED4 HSD3B7 SLC17A4 C6orf62 FAM162A OLIG2 SLC35G2 DUSP7 MORN4 C20orf144 GALR1 GALNT7 PIANP TM7SF3 RSPH9 GAS6 GPR183 NIF3L1 PAQR9 ACADL VASN JAK2 SLC18A3 ESAM GFUS OSBPL10 HIVEP2 L3MBTL3 HELQ GPR151 USHBP1 ZNF786 C8A COLGALT2 FBXL17 EXT1 C12orf56 GPRIN3 CASP6 CCDC92 PRKAB2 GTF2A1L EMILIN1 FLVCR1 HOOK1 COL20A1 FAM124B DLK1 ANKRD30A GGT7 MRPL22 ST3GAL5 DHCR24 JAM3 TMEM125 PITPNC1 TMOD4 KLRB1 GTF2H2C SPC25 ZAP70 SPATA31E1 HTRA1 ALG2 PPCDC NET1 ITFG2 CD160 GJC2 SHD FOXS1 BFSP1 MGLL FURIN RGS9BP MTR KIAA0319 RABGAP1L XPOT CLSPN COQ7 FCRL4 SLC2A2 TECPR2 COMMD2 METTL17 ERMP1 SLC36A4 ZBTB32 PLA2G4C ECHDC3 RGS9 ACR TMEM65 INPP5J LEP CNGB1 ARHGDIG ACOT12 CAPS2 SNX15 CLCN1 GALNT11 TYK2 CSDC2 TMEM176B POLR3D TMEM50B TMEM37 RABL3 SLC27A5 CCR7 NKX3-1 RMND1 COX15 NENF DERL2 ERMARD ATOH1 RLBP1 NTAN1 MUC5B BPGM AKT2 CMAS SENP7 KIF19 THOC6 COL6A3 PTPRR BID RUSC1 ZFPM2 COA1 SPRY1 PMEL PIH1D1 SCLY MS4A10 TFRC IL11 PRMT2 TRERF1 TMEM42 FBXO45 HTR2B CIBAR2 FICD UBAC1 BCL2L11 MDP1 GPR142 LHX1 TRHDE RAVER2 FOSB TTC24 PLD5 SGSM2 ARID4A TAS2R38 RCAN1 REG4 CD79A ZNF560 MRPS5 IGFBP2 NPHP1 TMPPE TVP23C MRPL13 INTS10 FBXW4 PGBD1 GPN1 TSR3 SPOCD1 ATXN7L3 HES5 BLTP3B NEU2 AFMID FOXRED2 VIT CCDC42 PLEKHA4 SERPINI2 DPP3 POPDC2 CDHR5 UGCG TGFA SPIDR ASCL1 SLC75A1 RNF41 OARD1 FAM194C TBC1D12 RWDD3 AFG2A MAP2K5 PODN UBR7 HSCB IBA57 ASB16 IRF2BPL NAIF1 CHRNA4 PRND ZER1 MYOC LYPLA2 ZFYVE19 GFRA1 ADORA2A CD164L2 SCLT1 ATPAF1 ARL6IP6 ZDBF2 EFCAB7 PSTK NUP35 PTPN18 VWC2 GP5 PDSS1 DUSP4 TSGA13 PTS DHTKD1 TSPO2 DZANK1 ARFIP1 PIGF RGS3 SNAP47 IL22RA2 SREK1 WRNIP1 GFRAL AIPL1 RTP1 TSPAN15 CLIP4 P2RY11 CLVS1 KLHL6 GDNF TSPAN16 UNC50 MIS12 ZNF292 C18orf54 CENPP ZNF414 CCDC71L SIGLEC1 TMEM168 IZUMO2 GSDMC CCDC62 ZNF428 BTAF1 UCKL1 GTF3C4 FZD1 USP40 PDPN HFE ALKBH4 DDI2 ZNF749 PRELID2 GDF9 WDR76 AP5M1 KANK4 FAM174A PLEKHJ1 DNAJC12 E2F8 TMEM150C FANCG DAGLB HIPK4 CCDC121 CNN3 CLCN3 ERP27 HESX1 VWA3B DNAJC18 PRKG1 KLHL42 RALY TSPAN11 ZNF891 MS4A3 ETNPPL ZNRF2 LAMP5 PLK5 CD96 ARAP1 CFAP210 ECHS1 LRWD1 DDB2 GPRC6A FSIP2 KLRF1 IGDCC3 SLC25A24 IER3 YEATS4 BPIFB3 IL21 AFF1 NAA25 CPT2 ECD KEL STARD10 MCMBP TMEM116 UBA6 TMEM144 DNAI2 ZNF280D ABCB10 CPLX4 COMMD10 CREG2 VMA22 AMBN GABRD CRB1 LRRFIP1 MS4A4A ZNF746 ATF3 PCSK7 AGFG1 LSR B4GALNT4 ARSG HOMEZ ITPA PTHLH ANKS1A AVEN TOR3A OSCAR CHD2 CARD6 FIS1 TMED6 PLA2G2C SHROOM3 PXDC1 MATCAP2 FZD6 AURKAIP1 LAMA2 TMX3 CLEC16A EVI5L SSPN UBE2E3 POLG ESD SLC8B1 C3orf62 WDR38 BTBD16 PAQR3 RNF149 UGT3A2 ZFAND2B POLG2 ZNF775 TTPAL ZFYVE16 MCOLN1 LRTM2 WDR41 IL21R NXPE2 PHRF1 ARTN HENMT1 ARMC5 VSTM4 EFEMP1 MCAT NOTCH2 ATP10A CDYL SMPD1 KCNT1 GDF2 PKDREJ APOBEC2 PAPPA2 ADAMTS9 IL4R MLX WARS2 PLIN5 NRP2 LNP1 COLQ CTR9 KLHL32 SPATA18 UBASH3A EXTL3 DNASE1L2 XKR8 VWA1 SDHAF2 CLEC2L SLC25A20 SLC22A5 TEKT1 TAT TMEM176A MYZAP C10orf90 KBTBD12 TMEM119 NEIL2 PCF11 AARD EDN3 CLIC6 TMEM72 RBM48 PALMD JMY LCN10 TMEM126B GPR87 ROR1 RASA1 SLC22A6 STXBP4 VSX1 RBBP5 TBL2 PHF14 MC4R OPALIN DNAI7 ZNF837 FNDC4 DR1 HSD17B1 ZMYND19 ADIPOR2 IQCF3 LRRC71 SPAG16 TBC1D20 FAH THNSL1 HUS1 SHQ1 FYCO1 RAMP1 NGFR TMEM69 NFATC2 MYO10 QRICH2 SAXO4 PIGV ASB6 AGMO WFIKKN2 TUFT1 ANKRD29 BTBD7 SLC16A14 CSHL1 MEGF8 TMX4 SAYSD1 PLIN4 CIAO1 DHX16 OLFM4 C3orf22 FA2H CD209 RND3 ITGB4 MED29 DUXA RGS20 SERPINA3 SLC25A29 FOXN4 ARL4D LACTB2 VEZT ARIH2 DCST2 ANGPTL7 AIMP1 BCL2L1 BPNT2 KIF26A MICU2 CADM1 MDH1B ZBTB47 ARMC7 POLN DBX2 TYW1 LZTS1 RAPGEF3 STX5 COMMD4 SLC25A33 MIF4GD SAPCD2 FUCA2 ZNF532 FAR1 CD8A STAT6 CAPN3 PRSS35 HEMGN MPL VPS26B GARIN1B EFCAB6 BMPR2 LRRC19 LXN NEK4 MRPS18A SPAG8 RWDD2A ZNF425 CHST2 PEMT VCAM1 TRMT1 PEX10 PM20D1 ARHGEF40 CCSER1 MYCT1 RCN1 GTF2H3 TMEM89 WDR35 MED23 IGFBP7 HYKK TTC22 MUC21 FRS2 B3GNT5 VWA8 PLAC8L1 CSN2 SLC26A9 DHDDS MROH6 CDH15 LSP1 PIWIL4 TTC5 THAP8 CHRDL2 ATG13 SLC30A3 DHPS TAS1R1 FNDC3A AGR2 SPATA31H1 SPRING1 NANP MSRA PDX1 HSPBAP1 MRS2 GINS3 DUSP19 DZIP1L DYDC2 TMEM128 IGF1 PRCC TRMU ARHGEF37 PBK FBXL16 MCCC1 DCLRE1A SIRT4 TMEM171 SNX29 WDR88 NIT2 DMRT3 DGCR2 CNTD1 MLF2 NLRC5 ZNF830 POP5 FXYD5 MARS2 CRB2 REL CRISP1 IFNE HSPA12B DDIT4L DOC2B SEMG2 OSMR DNALI1 STEAP2 PPFIBP1 USP30 RXFP3 SRD5A1 PROP1 MAL2 WNT9A APBB1IP CENPO THEM5 QTRT1 KCNMB1 WDR54 PPM1N RHBDL1 MNAT1 VTI1B SEZ6L KNTC1 NAV2 CCRL2 KMT2B KRT222 LRRN4CL ATF5 NUDT12 FBXO9 UNC5CL HTR2A SLC6A7 THBS2 CSNK2A3 NDN TCHH SCFD2 SLC6A5 MAPK7 HDC WDR90 LAPTM5 TMEM170A SNX8 CNTN5 TNS4 DSTYK MRPL28 UAP1 ITGB3BP PPCS PREX2 ARID5A MRPL42 PPP1R27 TRNAU1AP CPED1 CUBN SHB NADSYN1 CLRN3 IVD ZDHHC1 NXNL1 DCBLD2 COX4I2 AGXT LRP8 CSGALNACT2 ASB5 EFCAB5 HPS5 ROPN1L ATP6V1E2 TRIM4 F10 CCNT2 GTF2IRD1 NPC2 MYNN PPIP5K2 OASL SSBP3 TMEM109 KAT6B GON4L LURAP1 ATOSA DAP3 HS1BP3 CREB3L2 KAZALD1 SLC25A48 SYF2 GRK4 SETDB1 DRC12 NSG1 E2F4 DCC LMOD3 VPS28 CST3 IFT74 SPESP1 ABHD13 COMMD8 FAM135B FAM120AOS GPSM3 UBXN7 IL23R GPAT2 MACIR PPL SPP1 NMT2 PRAM1 GBE1 ZNF362 JAGN1 PCK2 PAPLN KCTD14 MROH2B ULK1 ZBBX ZKSCAN5 NPR3 PRG4 GIPC2 ERMN LRRN1 GSG1L EXTL1 TAOK3 UNC13D CYP27B1 PABPN1L ATXN7 POFUT4 LIPT1 METRNL ZNF692 CALML6 ANKIB1 TONSL TOR1AIP1 B3GALNT2 ANKMY2 HRC NUTM2B IGFBP1 KITLG AMDHD2 MIEF1 DRC11 TRIM49B C1orf115 NADK2 QNG1 SERPINE1 EFNA3 AADACL2 PADI3 ARHGAP31 UBR5 PPP1R14C PSMD7 RUSF1 RNF139 KLHL8 RNF141 TTLL4 SAMD11 ZSCAN4 LARS2 CIMIP7 MON2 CCDC74B MPEG1 CABP1 ATF6 RPH3AL DSE PYCR2 ISX MRPL39 UBQLN3 DPP4 XYLT1 ZNF804B GOLM2 SLC19A1 PSMB7 IQCK NLRP5 WWC2 SH3BP5L DNAH6 IL24 NR1H4 GXYLT2 MRGBP HBD RBM24 MYOG MYOM2 P2RY1 COG7 TPGS1 DPH7 PID1 SPCS1 CITED2 APBA1 NLK PHC3 CNBD1 LRRC49 KCNK12 POU6F2 PYGO1 ANAPC7 COQ4 TTBK1 ANPEP SEL1L3 PARVA LCN1 NPR1 TOX TMEM182 PPFIBP2 PGS1 C9 HMGCLL1 LDHD RECK PLEKHG2 IPO9 FAABTP SFT2D2 BPIFB6 BCAS3 MEOX1 SH2D4A LRP11 GRB10 PAGR1 CASP10 PDCD1 IL4I1 PCGF1 GPATCH2L SFTPB IMPG1 HELB ERCC5 HIVEP3 EHMT1 SYCE1 STK4 CASD1 PDF TTC4 KRABD3 TTC32 TMEM107 PLEKHH3 TMEM79 HSPA14 ZAR1 C20orf96 KMO PALB2 WNT2B ZSCAN32 CCDC50 BPIFB1 SNAP29 KCNV2 GMPS MSL1 SCGN EPDR1 MOCOS LFNG ANKRD9 ARID4B KLHL27 CTIF SMYD2 FKBP10 FHOD3 MERTK ZMYM4 CDX2 TRIM7 CCNI BHLHA15 CDH1 EPB41L4A NDUFS7 TEX30 MEN1 PRRT2 TRMT44 PPIE SMARCAD1 TTC29 MAU2 PHC1 ZNF646 NNMT PIGZ NBAS SLC16A11 CPOX SSX2IP TMTC2 TSPAN19 PFDN2 IFI30 TET1 ABCA7 LRRC26 DPPA4 CCNB2 ZMIZ1 LRRC55 FRRS1 ADH7 RP1 LCMT2 ZXDC MCFD2 SETBP1 CDKAL1 PMFBP1 FRY IL18 SERINC3 C16orf78 EGR2 TMEM150A BTBD8 SELENBP1 CALD1 DLL3 MSANTD4 PIK3IP1 KCTD18 NFKBIA ARSK SPRED1 TMF1 NUDT13 SIRPB2 EFHB IFT54 OPN3 LDHAL6B ADHFE1 TRIM33 PLAT SLC25A19 MYRIP IL12B SLMAP PNMT OMD ZFAND4 PDCL2 MSH4 GJD4 CCDC158 SLC9A8 GRIN2B FGF21 DIABLO CD80 CCDC13 ATP9B ZNF821 CCDC125 CDH17 ABHD16B STOX2 CNKSR1 TGFBR3 TMEM86B TMEM215 CCDC82 BTG4 CDC20B STARD6 MED30 NCF4 DSC2 SLC29A4 OAZ1 INTS2 PRSS37 MRGPRF ROBO1 PRSS58 ZNF521 C11orf42 TAPBPL LENG8 TRIM72 IL17C LRRC32 MICALL1 KLHL40 TTC39B RNF38 SIPA1 GPR162 QPCTL BTNL9 STXBP6 SACK1A IFT57 UNC93A WDHD1 MFSD12 LHFPL4 RGP1 NECAB3 LPIN2 ILDR2 NPBWR2 EIF4E3 TRIM55 POLR2G HHEX SMPD2 CRYZL1 CD22 SLC25A2 TMEM234 MARVELD3 ATG10 SLC30A7 NFKBIB BLTP1 GSC SLC47A1 MRPS30 CDKN1B HSD17B8 GPR157 AREL1 PWWP2A DRAP1 TGOLN2 GGA1 SNF8 ZEB2 CFAP263 CNBD2 TIMMDC1 SH3D19 CD300LF HTR1B NLRP4 TBC1D2 NFS1 GCAT MS4A12 ZG16B EXOG NBEA ISG15 TDRD10 XRRA1 PUS10 OTOP2 STRA6 SHPRH TINF2 AIM2 SGCB ZBTB49 SBNO2 APBB3 NAMPT CINP MTRF1 VAMP4 TGM4 TMPRSS11B HERPUD1 VTCN1 ST13 C1orf56 PCDH10 USP35 GLT8D1 LIG4 KIF13A LACTB MRPS18C C1QTNF7 B3GNT8 ZSCAN18 TMEM41B LARP6 EPS15 LONRF2 SNAP23 ANKRD27 GID4
Column: 13059_2023_3128_MOESM2_ESM.xlsx-non-phase-separating_test_set-Unnamed_1

Genes (234): KAT6A TBX4 RPS26 AUTS2 TCF4 GPC3 EXT2 CAMTA1 KMT2B KIF11 PAX6 RASA1 GATAD2B SCN2A ARX CDKN1C NIPBL PAX9 GK ZMYND11 TSC2 TBR1 ASXL3 OCRL FBN1 COL5A1 EXT1 CREBBP DICER1 ANOS1 PAX2 LMX1B ZNF462 TP53 FGF10 PMP22 CHD2 ANKRD11 HPRT1 IL1RAPL1 CDKL5 LEMD3 PAFAH1B1 ANK2 SPAST RAD51C CASK MSH6 TBL1XR1 SHOX ARID1B STK11 SPRED1 MITF FOXP1 BARD1 BMPR2 BRCA1 GATA2 MTM1 CDH1 SMS MECP2 IQSEC2 SF3B4 NRXN1 OTC SOX5 BAP1 KMT2C ARID1A FGD1 SLC6A8 RB1 CD40LG EFNB1 SATB2 BAG3 GCH1 KMT2A EDNRB TRIO CACNA1A SOX10 RS1 OPHN1 BCOR EYA4 TCF12 GATA6 CHM NBEA NBN KCNH2 GLMN HDAC8 SCN1A PTPN11 GRIN2B DCX TRAPPC2 AFF2 PITX2 EHMT1 WDR45 BTK ATM GLI3 CUL4B OFD1 XIAP PTCH1 SLC6A1 FLCN ACVRL1 SMARCB1 PHEX CHEK2 SETD5 APC PKD2 PKD1 SALL4 ASXL1 COL2A1 POGZ MED13L CYBB BCL11A NF2 RPS6KA3 EFTUD2 GNAS UBE3A COL4A5 PBX1 NF1 AP1S2 FLNA SYNGAP1 CLCN5 IKBKG ZIC2 CHRDL1 KCNQ1 SMAD3 BRIP1 SGCE EBP SETD1A EYA1 RPS19 CTNNB1 SDHD PHF8 CYLD VHL SLC9A6 ABCD1 NR3C2 UPF3B CHD8 HMBS LDLR GLI2 PCDH19 PORCN CHD7 FH PAX3 GLA F8 LHX4 SH2D1A SDHB DSCAM SON SMAD4 ENG TRIP12 ZC4H2 L1CAM ARID2 LAMP2 EDA RUNX1 STXBP1 SLC16A2 MLH1 MEN1 SMC1A TFAP2B KCNQ2 WAC MSH2 USP9X TBX5 SDHC TSC1 SIN3A ALX4 COL3A1 RET NSD1 IDS KMT2D IRF6 MBD5 KDM5C PQBP1 ZEB2 JAG1 AR SLC2A1 NFIA CNKSR2 PTEN PDHA1 IGF1R NR5A1 F9 KDM6A RP2 SHH MEF2C EP300 GATA3 ATP7A DYRK1A MYT1L MYBPC3 PMS2 PHF6 HNRNPK
Column: 13059_2023_3128_MOESM3_ESM.xlsx-NMD_mutations-Unnamed_4; 13059_2023_3128_MOESM3_ESM.xlsx-NMD_mutations-Unnamed_6

Genes (262): IKBKG EBP PQBP1 BARD1 ZEB2 ASH1L MEN1 KMT2C GATAD2B NSDHL FGD1 PDHA1 IRF6 GATA6 TP53 CDKL5 MECP2 RB1 ARID1A ACVRL1 NSD1 RAB39B CHEK2 RAD51C NKX2-5 GATA2 RASA1 HOXD13 EDNRB SETD5 BRCA1 CTNNB1 CYBB NDP MNX1 WDR45 TRIP12 OCRL ZMYND11 AHDC1 ANKRD11 CHD7 LEMD3 SLC35A2 FOXC1 NFIA CD40LG PAX6 SDHD SCN2A IQSEC2 SIX3 ZIC3 FANCB PTCHD1 SDHC KMT2D CAMTA1 EYA4 SPRED1 SOX11 PURA PAFAH1B1 RPS19 MSH6 SDHB SETBP1 NOG FLNA SALL4 CLCN5 MYCN SLC6A8 SON TSC2 ATP7A SMAD3 GATA3 SLC2A1 CNKSR2 KCNQ2 TBX3 IDS TWIST1 NCKAP1 F8 NYX L1CAM STXBP1 PAX9 KDM5C SOX2 VHL STK11 RET KAT6A TBX4 DICER1 PAX2 WAC CYLD RS1 EFTUD2 SGCE ZBTB18 DYRK1A ATM MLH1 PITX2 EHMT1 CHD8 SHOX CDKN1C NR5A1 FOXL2 EFNB1 DCX ADNP CREBBP PCDH19 RPS6KA3 KMT2B SOX10 GLMN RP2 APC ANOS1 HMBS FRMD7 FOXF1 ENG COL4A5 MITF MTM1 EXT1 MSH2 MSX1 SH2D1A ABCD1 NR0B1 BCL11A ARID1B AP1S2 EYA1 KCNQ1 COL5A1 OTX2 GLA SATB2 CHM KMT2A SLC6A1 BTK GLI2 SETD1A PKD1 LDLR FLG AFF2 USP9X CHD2 EXT2 LHX4 CDH1 TCF4 CDKN1B RUNX1 CASK PTCH1 UBE3A OFD1 FTSJ1 GLI3 SF3B4 BAP1 TRIO AUTS2 SHH AVPR2 MBD5 EP300 SIN3A GPC3 ZIC2 PTEN NF2 SMC1A PAX3 FLCN CUL4B RPS24 MED13L GNAS GRIN2B JAG1 PMP22 TSC1 F9 XIAP AAGAB HIVEP2 RPS26 SLC16A2 TBR1 ZNF462 PKD2 BCOR COL3A1 TBX5 EDA KIF11 ASXL1 SMARCB1 GCH1 IGF1R HDAC8 MYBPC3 SPAST SMAD4 FGF10 FOXC2 POGZ FZD4 ZC4H2 BMPR2 FH AR KDM6A MYT1L PHF6 OPHN1 SRY SLC9A6 MEF2C OTC PHEX NR3C2 SCN1A ARID2 CACNA1A NIPBL LAMP2 PBX1 COL2A1 PORCN HPRT1 FBN1 BAG3 UPF3B FOXG1 NBN PMS2 BRIP1 ASXL3 RAI1 KCNH2 ARX SYNGAP1 NRXN1 NF1 LMX1B TGIF1
Column: 13059_2023_3128_MOESM3_ESM.xlsx-NMD-escaping_mutations-Unnamed_4; 13059_2023_3128_MOESM3_ESM.xlsx-NMD-escaping_mutations-Unnamed_6

Genes (83): KCNQ2 NF1 BCL11A TCF12 PKD1 PTCH1 MSH2 KDM5C MED13L RAD51C LMX1B BARD1 COL4A5 TCF4 PAFAH1B1 TBX5 PCDH19 SHANK3 FOXG1 SLC9A6 STS DYRK1A GPC3 TGIF1 CTNNB1 PURA TBR1 AFF2 EXT2 JAG1 ATRX EFNB1 CASK SOX10 SATB2 PMP22 LDLR UBE2A TSC1 ATP7A CREBBP PTEN MBD5 NSD1 COL5A1 RPS6KA3 DMD FOXL2 ARID1B SDHB CACNA1A AUTS2 SGCE SPRED1 IL1RAPL1 CHEK2 KCNH2 FMR1 HNF1B RUNX1 BCOR NRXN1 MEF2C L1CAM EDA ARID2 EYA1 STXBP1 TSC2 FOXP1 CDKL5 FOXF1 SCN1A KMT2D PHEX ATM XIAP FBN1 FLNA BMPR1A PAX3 MITF ZMYND11
Column: 13059_2023_3128_MOESM3_ESM.xlsx-Deletion_copy_number_variants-Unnamed_6

Genes (83): UBQLN1 CSTF2 HNRNPA1L2 FBL GATA3 TJP2 YAP1 TJP1 TP53BP1 CCNT1 CTNNB1 TJP3 POLR2A HNRNPAB MAPT YTHDF1 CBX2 UBQLN4 CBX5 EIF4G2 RBFOX1 NUP153 FUS CIRBP ELN DDX4 DAZAP1 CRYGD PSPC1 YTHDF3 CAVIN1 U2AF2 TIA1 NUP98 HNRNPA2B1 HNRNPH1 NFE2L2 UBQLN2 TAF15 NCOA3 PRNP PLK4 PRKAR1A KMT2D NCK1 CSTF2T EWSR1 TOPBP1 SAMD4A TIAL1 BRD4 MAP3K15 PRC1 WWTR1 SOX2 YTHDF2 HTT LEMD2 HNRNPDL G3BP1 PTPN11 SYN1 APC HNRNPH2 TARDBP MED1 HNRNPA0 AKAP8 BASP1 RBM14 SMAD3 ANXA11 DNAJA1 HNRNPA1 LGALS3 TFEB SYN2 DNAJB1 STAT3 USP42 HNRNPA3 NPM1 SNRNP70
Column: 13059_2023_3128_MOESM5_ESM.xlsx-PS-protein-PS-regions-Unnamed_2

Genes (61): TJP2 SMAD3 LGALS3 LEMD2 PRC1 HNRNPA1L2 YTHDF3 NCOA3 TJP3 TARDBP EWSR1 YAP1 CRYGD MED1 NPM1 CBX5 CIRBP G3BP1 USP42 CSTF2 SNRNP70 CBX2 TAF15 FBL CCNT1 GATA3 DNAJB1 TFEB UBQLN2 BASP1 CTNNB1 AKAP8 TIA1 RBM14 HNRNPA3 PTPN11 YTHDF2 HNRNPH2 APC ANXA11 UBQLN4 RBFOX1 PRKAR1A STAT3 MAP3K15 BRD4 NUP153 U2AF2 DDX4 CSTF2T DAZAP1 EIF4G3 HNRNPAB FUS HNRNPH1 HNRNPA0 TIAL1 UBQLN1 PSPC1 PRNP YTHDF1
Column: 13059_2023_3128_MOESM5_ESM.xlsx-PS-protein-PS-regions-Unnamed_4

Genes (38): TP53BP1 APC KMT2D PTPN11 PRNP UBQLN4 YAP1 RBFOX1 TFEB PLK4 EWSR1 BRD4 TJP3 LGALS3 SYN1 NPM1 TJP2 SNRNP70 MED1 TOPBP1 POLR2A EIF4G2 AKAP8 NUP153 HNRNPA2B1 UBQLN2 NUP98 NCOA3 TJP1 HTT RBM14 CCNT1 LEMD2 PRKAR1A UBQLN1 FBL MAPT GATA3
Column: 13059_2023_3128_MOESM5_ESM.xlsx-PS-protein-nonPS-regions-Unnamed_2

Genes (28): PTPN11 NCOA3 NPM1 PRKAR1A UBQLN2 EIF4G3 LGALS3 GATA3 TJP3 UBQLN4 AKAP8 CCNT1 TJP2 FBL USP42 NUP153 MED1 TFEB UBQLN1 BRD4 LEMD2 RBFOX1 RBM14 APC EWSR1 SNRNP70 YAP1 PRNP
Column: 13059_2023_3128_MOESM5_ESM.xlsx-PS-protein-nonPS-regions-Unnamed_4

Genes (185): LILRA3 KCNK15 CABP2 ANKFY1 TMEM225B SIRPB1 ZNF136 ITIH1 TMEM116 PGM2 OR6T1 GDAP1L1 RMND5B OTOG HEATR4 GEM ABHD2 CASR MCOLN2 PRSS8 GABRB2 RASGRF2 NMNAT3 OR7E24 MC5R FAM3B ZNF562 GLRA3 MINDY3 ZNF716 NDUFV2 ZNF684 PIGU CYB5D1 FCGR3B ITGAL DENND6A TACR2 STAT5B HIBCH SCN4A NFKB1 RAB5A ATPAF2 TPP1 DGAT2L6 RASA4 MYO1H SLC24A3 PEDS1 PLS3 ITPR2 JMJD4 KLK11 KRT18 BTN3A3 CCT3 CYP3A43 HRH2 PLA2G4B ADPRHL1 THAP12 ANTKMT SLAMF9 OR8J1 IL18R1 SLC16A14 OR6V1 GPR88 HTR2C C3AR1 DARS2 ABCB10 LETMD1 TRDMT1 NUP210L CLDN12 UCK2 STAMBPL1 PARVA SLC18A1 ATP1B3 NAAA ALG1 ITPRIP CD8A ERCC3 ITGB1 FBXL13 OR4N5 TMED6 PGA4 HCAR3 CYP2F1 USP33 SLC7A10 SLC7A2 HGSNAT LDLR CEP76 WDR7 DHRS11 TGFB2 TRIM50 OR7D2 SLC35A4 ANXA5 TREM1 CARD14 ACADS UBE3B TMBIM4 PRSS38 CLDN11 NPHP4 PGBD2 LIG4 ANXA13 ANPEP OR4Q3 SCN1A CPXM1 TSPY4 CEACAM4 DOK4 GFOD1 PIGF SMG5 SLC39A11 SLC5A11 ZNF714 GRM7 LIMS1 SLC6A13 SSPN DPP9 PRKAB1 MOB1A OR6B3 FFAR3 OR5K1 GIMD1 TBCE GNA11 GPR87 ALDOC IMPA2 CHN2 MTMR8 PIP5K1B IL12A KLHL35 CSN2 EFR3A SPDEF KIF20A PRKN TRPC7 OR5D18 DNAJA4 LYPD4 DCSTAMP TMEM204 INTS8 NSUN3 TLCD1 AQP12A SLC43A3 GZMA NOTCH4 AMH ODF2L F2R KCNV1 CD276 ATG3 ADAM8 COG8 ABHD18 SKIC3 OMD PEAR1 NUP88 SLCO1A2 RMI1
Column: 13059_2023_3128_MOESM5_ESM.xlsx-nonPS-protein-nonPS-regions-Unnamed_2

Genes (12): ABCC6 PGA5 ASXL1 NTRK3 DKK1 VIM MMP3 ITGA6 LHX3 FGF4 ABCC3 PAX6
Column: 13059_2023_3128_MOESM8_ESM.xlsx-Sheet1-S7_Primer_sequences_used_in_the_experiment

Paper: PMC10789095
